Paper: PMC5308726
Source: Rummagene, which extracts columns of genes from supplementary tables. Genes are given as human symbols even where the study used another organism, and not in the table's order.

Column: oncotarget-07-62280-s002.xlsx-Sheet1-Unnamed_3
Caption: 53 genes in primary and metastatic tumor samples from 13 patients (Figure 1B and **Supplementary Table S1**)
Genes (26): AJUBA, APC, ARID1A, ARID2, ASH1L, ATR, BRCA2, CREBBP, CSMD3, EGFR, EP300, FAM135B, FAT2, FAT3, FAT4, KMT2C, MYBL1, NCOR1, NFE2L2, NOTCH1, PRKDC, RB1, SETD2, TET2, TP53, ZNF750

Column: oncotarget-07-62280-s004.xlsx-Sheet1-Supplementary_Table_3_Comprehensive_sequencing_panel_of_53_genes
Caption: as potential driver genes in the Catalogue of Somatic Mutations in Cancer [12–15, 29] (**Supplementary Table S3**)
Genes (28): ARID2, ARID4B, BCL9, CDKN2A, CHD4, CREBBP, CUL3, EGFR, EP300, FAT1, FBXW7, IRS2, JADE1, JARID2, KMT2A, KMT2C, MYBL1, NOTCH1, NOTCH3, PIK3CA, PRDM9, SETD2, SMAD2, SMARCC2, TET2, TP53, TSC1, ZNF750
